Gene lists read by software from the paper's tables and supplementary files (Rummagene). Names were converted to human gene symbols, whatever the organism studied; row order is not kept.

Genes (13): ALKBH5 FTO HNRNPC METTL14 METTL3 RBM15 VIRMA WTAP YTHDC1 YTHDC2 YTHDF1 YTHDF2 ZC3H13
Column: Data_Sheet_2.xlsx-Supplementary_File-transcriptom-Ensembl_ID
Caption: Click here for additional data file

Paper: PMC7472601
